Paper: PMC13574829
Source: Rummagene, which extracts columns of genes from supplementary tables. Genes are given as human symbols even where the study used another organism, and not in the table's order.

Column: Table1.docx-0-Gene
Genes (28): CR1, C4A, CFI, C1QB, C4BPB, MASP2, C1S, C5, CD59, LRP2, C3, PDGFRB, C1R, C9, C6, C8B, MBL2, C5AR1, MASP1, CR2, CFB, CFH, CFP, C3AR1, C2, C7, CFD, FCN1

Column: Table1.docx-3-Antigen; Table1.docx-4-Antigen
Genes (27): CFB, C5, C7, CD93, FCN1, C8B, C4A, C1R, MASP2, CFH, C2, C3, C1S, MBL2, CD59, C3AR1, CFI, C6, C9, CR1, C4BPB, CR2, C4B, MASP1, C1QB, C5AR1, CD55
